Gene lists read by software from the paper's tables and supplementary files (Rummagene). Names were converted to human gene symbols, whatever the organism studied; row order is not kept.

Genes (31): ABHD12 AFG3L2 CA8 CAPN1 COQ8A CWF19L1 CYP27A1 CYP7B1 DARS2 FXN GBA2 GRID2 GRM1 GRN MRE11 MTPAP PNKP POLR3B SACS SCYL1 SETX SIL1 SNX14 SPG7 STUB1 SYNE1 TPP1 TTPA UCHL1 VPS13D XRCC1
Column: 12311_2019_Article_1052.nxml--Alternate_nomenclature
Caption: The final list of included autosomal recessive cerebellar ataxias is presented in Table **1**  Primary autosomal recessive cerebellar ataxiasFRDAATAOA1/EAOHAOA2ARSACSMIRAS, SANDO, SCAEARCA1SPG7ARCA2ARCA3AVEDCTXMSSIOSCA/MTDPS7PHARCSPAX5Cayman ataxiaCAMRQ3SPG76Leucoencephalopathy with ataxiaMC4D, SCAN3Mitochondrial complex IV deficiencySCAR17SPG5ALBSLDCMA/MGCA5SPG46–HLD2 or Pelizaeus-Merzbacher-like diseaseProgressive myoclonic epilepsy 6SCAR18SCAR13CLN11Gillespie syndromeSPAX2/SPG58EAST/SeSAME syndromeL-2-hydroxyglutaric aciduriaATLDSPAX4PBD 6B or ZSDSCAR2AOA4BNS/GHS/OMCSHLD7, 4H syndromeHLD8Ataxia and hypogonadotropism/GHSSCAR21SCAR20LIKNS/SCAR19SCAR14/SPARCA1SCAR16SCAR23SCAR7SPG79CAMRQ1/DESSCAR4CAMRQ2/DES2SCAR26

Paper: PMC6867988
